Source: Rummagene, which extracts columns of genes from supplementary tables. Genes are given as human symbols even where the study used another organism, and not in the table's order.

Genes (8): E2F1, RELA, PLK1, MRPS23, WDR5, TWIST1, PAK4, BRD4
Column: life-15-01578.nxml-Table_1-TargetProtein

Paper: PMC12565505
